Source: Rummagene, which extracts columns of genes from supplementary tables. Genes are given as human symbols even where the study used another organism, and not in the table's order.

Genes (32): EYA1, TMEM158, ANKRD1, KIAA1210, SELE, RSPO3, MUC6, MT1A, MMP7, STEAP4, RSPO2, PAGE4, PCP4, TRPM8, PLP1, LTF, KRT5, MYBPC1, SEMG1, CXCL2, HS3ST3A1, ZFP36, SERPINA3, FOSB, PENK, THBS4, TMEM178A, PTTG1, CAPN6, ANO7, DEFB1, PKP1
Column: 12920_2018_442_MOESM1_ESM.docx-0-Gene_Name
Caption: developed a microarray-based assay that measures the expression of 70 genes (See Additional file **1**)  Table S1. Metastatic Assay Gene List including Prostate Metastatic Assay gene weightings and bias. Table S2. Summary of Clinical Characteristics of the patient samples used for analytical assessment. Table S3. A Metastatic Assay calls between the microarray and Nanostring nCounter® platforms. B Agreement in Metastatic Assay call between the microarray and Nanostring nCounter® platforms. Table S4. A Metastatic Assay calls between the microarray and RNA sequencing platforms. B Agreement in Metastatic Assay call between the microarray and RNA sequencing platforms. Figure S1. Scatter plot of Metastatic Assay scores between the microarray and Nanostring nCounter® platforms. Each data point represents the assay score of the same sample profiled on the microarray and Nanostring nCounter® platforms. Figure S2. Scatter plot of Metastatic Assay scores between the microarray and RNA sequencing platforms. Each data point represents the assay score of the same sample profiled on the microarray and RNA sequencing platforms. (DOCX 196 kb)

Genes (32): MFAP5, TCEAL7, SFRP1, DUSP5, CKS2, DPP4, FAM3B, PHGR1, MAFF, MTERF3, POTEH, ABCC4, ADRA2C, ZNF185, KLK3, PLIN1, SH3BP4, TK1, PDK4, SIGLEC1, AZGP1, PLA2G2C, KIF11, ZNF765, ALKAL2, PI15, CLDN1, SERPINE1, VARS2, SORD, PDZRN4, SLC7A3
Column: 12920_2018_442_MOESM1_ESM.docx-1-Gene_Name

Paper: PMC6307209
